Paper: PMC6892384
Gene lists read by software from the paper's tables and supplementary files (Rummagene). Names were converted to human gene symbols, whatever the organism studied; row order is not kept.

Column: i1552-5783-60-3-M89.nxml--Gene_and_Inheritance_Pattern
Caption: Numerous genes have been investigated in candidate gene studies for refractive error traits. **Table 4**  Summary of Candidate Gene Studies Reporting Positive Association Results With MyopiaAPLP2BMP2KCHRM1CMETCOL1A1COL2A1CRYBA4HGFIGF1LUMMFN1MMP1MMP10MMP2MMP3MMP9MYOCPAX6PSARLSOX2TTGFβ1TGFβ2TGIFTGIF1LAMA1UMODL1
Genes (16): ADAMTS18, ADAMTSL4, C4B, CNGB3, CYP4V2, GPR143, KCNV2, LTBP2, OCA2, P3H2, PITX3, TEAD1, TULP1, VCAN, VSX1, ZNF408

Column: i1552-5783-60-3-M89.nxml--Gene
Genes (21): APLP2, BMP2K, CHRM1, COL1A1, COL2A1, CRYBA4, HGF, IGF1, LAMA1, LUM, MFN1, MMP1, MMP10, MMP2, MMP3, MMP9, MYOC, PARL, PAX6, TGIF1, UMODL1
